Paper: PMC2749984
Source: Rummagene, which extracts columns of genes from supplementary tables. Genes are given as human symbols even where the study used another organism, and not in the table's order.

Column: v1.xml-Table_1-Officialgene_symbol
Genes (19): CD68 LIPE CCL3 FAS SORBS1 RPS18 PLIN1 PPARG PCK1 PNPLA2 ACADM PPARA CCL2 CD36 SCD MT-ND1 CD163 PPARGC1A LPL

Column: v1.xml-Table_2-Gene_expression_mRNA
Genes (9): CD68 LPL SCD CCL2 CD36 PCK1 PNPLA2 LIPE FAS
